Source: Rummagene, which extracts columns of genes from supplementary tables. Genes are given as human symbols even where the study used another organism, and not in the table's order.

Genes (12): CCL2, CXCL10, IL10, IL15, IL1RN, IL4, IL5, IL6, IL7, SFXN1, TAT, TNF
Column: Table_10.docx-0-Parameter; Table_9.docx-0-Parameter; fimmu-14-1044444.nxml--Parameter; Table_1.docx-0-Parameter; Table_5.docx-0-Unnamed_0; and 1 more
Caption: and MIP-1α (p=0.016) and IL-5 (p=0.035) demonstrated significant group effects in thrombotic recipients ( **Table S10, S11**)  Click here for additional data file

Paper: PMC10090504
